Gene lists read by software from the paper's tables and supplementary files (Rummagene). Names were converted to human gene symbols, whatever the organism studied; row order is not kept.

Genes (74): CLMP TPP1 MS4A10 SERP1 DZIP1 RASGRF2 SPRED2 CEP68 FAM151B BSX GABBR1 RARS1 SLC1A4 PSORS1C2 ACTR2 HNRNPF MUC21 IER3 MS4A15 SNX19 ZNF333 PTGDR2 FLOT1 ADGRE3 TRIM10 ZFP57 PPP1R11 SELENOT OR2AG2 GTF2H4 MUCL3 DCHS1 CCDC86 FBLL1 TUBB MSH3 JHY RNF39 FXYD4 TCF19 ERICH6 VARS2 POU5F1 UGGT2 ANKRD34B PHLDB2 PLCXD2 POLR1H DDR1 CDSN SFTA2 DNAJC3 TSC22D2 TRIM15 TRIM31 EIF2A OR6A2 HSPA8 RAB1A MS4A8 MRPL17 OR2AG1 MS4A18 TAGLN3 ABHD10 TRIM40 DHFR BICC1 CLDN10 TMPRSS7 MOG PRPF19 CCHCR1 ZFYVE16
Column: supp_gr.276241.121_Supplemental_Table_S15.xlsx-Epigenetic_Bov-A2_deletions-Gene_name
Caption: Supplemental Material

Genes (95): SERTAD1 MAGI3 DOCK4 AKAP7 ZNF672 KIF5C CHORDC1 SNX18 NAPB PIAS2 FBXL14 RNF135 SLC16A1 SIPA1L3 PPA1 IRF7 WASL ZNF518A CDON DRAM1 SLC4A4 ATXN1 IRF8 ZMYM1 HACE1 IL4R DOP1A POU2F1 MTHFD2 KIAA0232 ATP1B1 ZC3H11A ANKS3 TMOD2 IFNAR2 OSBPL3 BCAT1 SUSD6 CCNT2 IL7 SYNE2 INTS4 SPAG1 CLIC4 TICAM2 ADAR MT2A PARD6A ZUP1 PLCXD2 RAD1 PLSCR4 TRAPPC8 ZNF397 SLC1A3 PFKFB3 INAVA SLC16A6 ETS2 PALLD ATF6 BPNT2 SEH1L SP3 ARAP2 LRCH1 AKAP13 STK38L PNKD MCM10 CGAS SH3GLB1 TNFRSF11B DNAJA1 AIF1L ATP10A ANKRD44 IL18RAP ABCD4 TOPBP1 UBE2L6 ANKRD33B ZBTB49 WLS PCF11 PRMT9 SLC39A6 ANKRD28 KIRREL1 KDM3A INO80 HGF ANXA10 YAP1 ANK1
Column: supp_gr.276241.121_Supplemental_Table_S9.xlsx-MER41_BT_distance_to_ISG_TSS-Gene_name
Caption: Supplemental Material

Genes (1292): ANKFY1 CHI3L1 GBP5 AK3 KIRREL1 SCIN OSBPL8 DEGS1 LTBP1 YTHDC2 MYEF2 BIRC3 STK40 AK2 TICRR GRAMD1C TBC1D9 MX1 CPSF7 GGT6 STAM2 VPS13C ABHD2 GLIS3 PARP9 JRKL RNF217 BAG3 TRIB1 ATAD2 RALGAPB CDC42SE1 USP31 UTP20 CPSF2 LIMA1 CDON SLC2A4RG SAT1 CDK13 TOR1B DNAJA1 NUP214 ATRIP SF3B1 PRKD3 SLC38A6 ATAD5 HNRNPA0 PAG1 APBB2 VEGFC BRAP CAB39 HECTD1 MYOF RUNX1T1 TNFRSF1A STXBP1 EVI2A NFIL3 SORBS3 ZNF333 STAT2 PRKAB1 KIF5C RASSF1 BLOC1S5 TBX21 MYO1E TNFAIP3 ZFAND5 SHCBP1 ROCK2 DTNB IDE RIGI RNGTT RCN1 DGKH PI4K2B CLU SMURF1 UMPS ZDHHC20 SLC71A1 FJX1 PRDM1 KLF6 ATL2 PPP1R13B TMEM41B SDC1 TMF1 CYRIB CREBRF RELL1 KRT8 PIK3C2A KRT7 CIITA OAT MCL1 TRIM24 ARF3 TMEM41A PPP1R15B RAMAC SORBS2 NUP107 PEG10 NCKAP1 ZDHHC23 WDR44 MASTL GPR156 DRAM1 PHC2 ZBTB49 CSNK1G1 SNAP23 NAV2 FNBP4 USP34 PPFIBP1 CSGALNACT1 HS6ST1 RAB31 E2F8 POLI MGAT3 ARAP2 USP33 SERTAD1 CD14 MAFF TRAPPC8 CEP350 ERAP2 ATP2B1 CENPI RDH11 CDYL2 B4GALT5 CCDC82 MVP SMARCA5 GEM F2RL2 PRRC2C TRIM44 DIP2B SDHAF2 ATP2B4 HIPK3 ATP13A3 MIER1 FRYL GOLGA1 METTL21A FBXL18 FDPS CPLANE1 WDHD1 WTAP PRR16 KIAA0232 PIAS2 DYRK2 MAP2 IL4R AIF1L CPM TGM2 DEPDC1B AIDA SEC14L1 MISP PARD3 NUAK2 CGAS LRRC8C HDAC4 GPSM2 KDM3A CMPK2 SPTSSA KLHDC7A CENPC CD47 CDKN2AIP RASA1 CEBPB ZDHHC2 KLF4 CKAP2L DENND4C CSF1 PTPN11 IQGAP1 POLR1F TRPM7 VPS54 FYCO1 RBFA ANKRD28 STK38L DUSP16 SYT7 PIK3IP1 PPP1R3D ACSL4 TMEM87A ANLN SGK1 ID1 HOMER2 PRKCI PIAS1 AKAP13 EBF3 PLSCR2 NARS1 MITD1 REC8 LRRC66 USP42 GOLGA4 AEN ANAPC10 TAPBPL TMC7 THEM4 GJA1 FKTN DAB2IP LRP10 SLC38A2 IFIT5 PRRG4 HACE1 PARD6A RFX5 RNF19B ZC3H11A CAPRIN1 PHF6 TRAF3IP2 CD274 EIF5 LNPEP ERRFI1 KIF27 RC3H2 ABI1 PTPN2 FOXJ2 SOCS1 FAM120A TNIK SMG6 DNAJC13 USP6NL OGFRL1 ZBTB38 SDCBP RNF125 TJP2 FBXO33 RGS17 KIF2C FCGR1A USP32 VCPIP1 MR1 EIF2AK4 EVI5 HOMEZ ANXA1 ABCC5 AQR ARCN1 SGK3 ESM1 BCAR1 MRPL44 KCTD10 ELK4 GTF2IRD2 SLC39A8 ASCC3 USP37 PPRC1 ZFP36L2 PPA1 PRKAB2 PTPRJ SLC6A9 RPS6KC1 DYNC2I1 RICTOR EPHB2 NDFIP2 N4BP1 RAB33B TMEM242 NFIX STYX EXOC5 LURAP1L FAM110C MSN ABCB1 RNASEL CEBPG PHC3 IL2RB FLNB STARD3 HIVEP2 SP140 LRRK2 LRCH1 TRIP10 TENT2 UBE2W RPAIN HSD17B12 PDE3B SOBP WSB1 PHIP NUB1 CLIC4 SH3PXD2A IRF8 RHPN2 EXO1 ERI2 LMTK2 SPPL2A GNG12 FAM114A1 CHP1 MYH10 SAMD9 RESF1 MTMR6 PLEC RBMS2 STK32A TMTC2 DDX3X CDC50B SMAP1 TAP2 MAPRE3 RAB30 POU2F1 INTS7 SBDS POLH CASP4 IRAK4 XAF1 ITGA1 ATF6 DCUN1D3 CDC123 EGR2 CPSF6 TTPAL RRM2B ZFP36 PLEKHA1 WDR47 TRIM14 STAT1 RYBP CTC1 ERBIN EDN1 IFI35 EGLN2 PHLDA1 MYCBP2 RIMS3 SPRED1 RMC1 WARS1 TOP1 NUFIP1 CDC42EP1 FBXO30 MT2A FBXL14 HK2 UBA3 SDAD1 SNX10 GEN1 INO80 HNF4G CCDC86 CFLAR PRICKLE3 GAS2L3 RFFL ADAR ITPKC WSB2 STXBP3 GAPVD1 MAP7D1 HOOK3 ZBTB10 RAD1 BLZF1 CHM BMPR2 SIPA1L3 ARL6IP5 SPRED3 E2F2 ZCCHC8 ANKS3 NEDD9 PNKD CHORDC1 PVR RAPH1 ACP2 HIVEP3 GPR108 NACC2 SACK1B KMT2E SLC12A2 ELF2 ARID5A PAOX SEMA3C LRP8 WLS PDP1 TFAP2A ARG2 CD46 SETBP1 TTF1 CSRNP2 PAICS CSNK1G3 AMMECR1 MAST4 UBE2L6 EARS2 KPNA4 DAXX PANX1 MMP1 NUMBL CAST SLC31A1 EGLN3 SPAG9 SCAF11 GPRC5A PGS1 LGALS9 LRCH3 RTP4 CD2AP FMNL3 KATNAL1 NUCB1 TRIM25 BTBD7 PAPOLA CD164 GOLPH3 UBASH3B HLTF FNBP1 NXN NRG1 TM4SF1 OGFR NSMAF PMAIP1 TRANK1 IL12A TTI2 SOD2 SPTY2D1 WAC UGDH SBNO2 EREG ITGA2 PNPT1 TMEM230 PLEKHB2 EML4 IFNAR2 ARL6IP1 PLSCR4 LYRM1 GCLC COQ8B CYB5B SMAP2 TMEM106A ASXL2 GSDMD WDR25 LDLR PDK4 ZC3HAV1 PSMB8 EHBP1 CEP162 GTF2H1 BACH1 ARHGAP9 ARL5A AKAP11 GDAP2 MED13 ARHGAP17 PNP C1S SCFD2 PTK2 FST SHB TUBA1C ZUP1 TMOD3 EPS8 VIPR2 VPS13D ARID5B ATP9A PBRM1 TNFRSF21 CDK12 SEC24B SLC25A36 LRCH2 DENND3 KIAA1671 GMPS TXNIP SP3 CHMP1B PSME2 TNFSF10 GNB4 UBR1 CEP55 MAP4K4 ZFR VPS36 ADAM9 NSL1 INAVA MAVS ZMYM1 DEPDC1 SMAD1 FFAR4 LMO7 FITM2 MED23 RLF ZNF106 SGMS2 HS3ST1 MTMR12 ISG20 TMBIM6 BCL10 SPTLC2 KDM2A FAS ZBP1 RAB20 IGF2BP2 ZNF705A GRAMD2B TOR1AIP2 RSRP1 RNF141 SP1 ING2 ANKRD33B DUSP11 SMIM19 GNPTAB CLIP1 IL6ST ADAMTS1 HERC6 TRNT1 SDC4 FSTL1 PDPN ABCC3 SETX IPPK MAP3K13 SLC39A6 LAMA4 RTN4R TNKS2 FBH1 ATM SGMS1 INHBA R3HCC1L SLFN11 CGGBP1 ETV6 A2ML1 FAM241A TSC22D1 PARP8 ITGA6 BMPR1B SALL1 PXK HNRNPH2 GXYLT1 XIAP SLC25A17 RBM12B ZNF710 LGALS3BP PANK3 TTC39B B4GALT4 SLK MIB1 OGT BCAR3 NECTIN2 SRGAP1 TEAD4 AZIN1 SMG1 DR1 PRKAA2 CLIC1 JAK2 PCF11 NEK6 SIAH1 MAMSTR USP24 TTC9C YPEL2 PTGFRN EIF2AK2 ARFGEF1 FOXS1 SP140L ATP8B1 SMC6 NLRC5 NCEH1 STARD8 KNL1 MGAT2 SLC4A7 ABCD4 PSME3IP1 ANKRD12 JMJD1C DBF4 DOCK8 SMIM13 BRCA1 TMEM268 PPARD TNFRSF11B MTPN OSBPL3 LHFPL6 BPNT1 WASHC4 IRS1 NECTIN3 GNAQ SH3RF2 ZNF879 LUZP1 PIK3CA GINS2 PALM2AKAP2 TBKBP1 MYO5A MCMBP DIXDC1 FMR1 BCL2L11 DLGAP5 SNX16 TATDN3 STAT3 CASP8 IER2 NCAPH PLEKHA4 POLR3A INTS2 TTC39C IRF9 IFIT2 UTRN RIF1 MED1 KLF5 PELO TMEM165 BATF3 ARHGEF12 PHTF2 MFAP3 NHSL1 FLT3LG ZNF462 HTR1D PCGF5 SRPK1 SH3GLB1 BIRC2 LIME1 RMDN3 STARD9 PPP4R2 PELI1 DENND5A CSTF3 PARP3 NUP160 TMBIM4 NT5DC3 RBBP5 HERPUD2 TWF1 USP15 ZBTB41 ZBED1 TRIM16 ATXN7 CEBPD CYBRD1 CDADC1 CROT PEX13 PTPRE ACTR2 ZNF397 LYST PSMB10 HIF1A SLC20A2 ITPRIPL1 RNF31 APOL3 MAGI3 CSTF1 GBA2 MRS2 TMEM123 ATXN1 DTX3L QTRT2 RIC1 YRDC FBXO7 SECISBP2L KIF23 CPNE8 MTMR2 PDE7A ALCAM RAB27A TTC23 SEH1L TNFAIP1 RB1 BCOR RRAS2 EPSTI1 HERC5 DIAPH3 ATP7A SEMA4D PPIP5K2 YAP1 ABTB3 NEDD1 MYO9A ATP6V1C1 TMX4 PCYT1A SAR1B ADPGK CDC40 YARS1 CLTC BATF2 TRIM34 PTPRK CERS6 IL1R1 SOCS3 ITGB1 ARHGAP28 STAU1 CNOT7 OSGIN2 PLEKHG1 UHMK1 CDC20B IRF7 RUNX2 UGGT1 LIPH NDC80 PARP14 GPAT3 RALGPS2 CCDC120 CDH17 DOCK4 MAP4K5 SAV1 SKIC3 TUBB3 DPP8 UFL1 ANGEL2 SLC34A2 TICAM2 RBM43 NRAS FCSK PLEKHA7 RO60 POLR2K FUNDC1 TIPARP DLAT UACA TNS2 LRRC58 POLB SEPSECS CALCOCO2 CTDSP1 MFSD12 PRMT9 GDAP1L1 MAL2 ITGAV IRF1 NEDD4L PLEKHG6 TNC ADAMTS16 SYNE2 MAN1A1 NAPB ZNFX1 TBCC TLR4 THBS1 SP100 HPRT1 ECT2 GABRP UBA6 WDR59 AFF4 NAMPT LEKR1 CDH1 USP25 GOLM2 MANEA IL10RB ZNF672 EIF4G2 NUDT4 NOL9 PARP12 PSME4 CD74 VMP1 CPD UBXN7 HAUS6 KPNB1 CHD1 SPECC1L SBF2 GCLM ZFP36L1 DOP1A BCAT1 DESI1 F11 RIC8B FAM91A1 IREB2 PPP2R3C PARVA TEAD1 FNIP1 SDS KHNYN LRRK1 RABGGTB CENPE ASXL1 KLHL21 SNX18 NEURL3 TC2N RSL1D1 KLHL2 IVD RTKN2 GRPEL2 BFAR ELK3 ACSL5 SPRY2 RND3 EID2 NEDD4 HDAC1 NCOA7 UBA7 FLRT2 NRP2 ANKIB1 KMT5A TNKS ADA CDCP1 ERICH5 GLA ZMYM5 TMX3 SLC4A4 NOD1 TET2 CANX KCTD6 ARHGAP11A SCP2 AHCYL1 C3 SUSD6 FEM1B JADE2 CARHSP1 PKN2 CXCL16 SOSTDC1 CACNA2D1 IL17RC TTC4 SP110 UBXN2B SLC37A1 TXNL4B PPTC7 AMER1 ISG15 SLC25A19 SERPINB6 ANKRD44 STK3 IFIH1 RAB8B DCSTAMP LPP PLEKHF2 TNFRSF6B RHBDF2 STRADB STX1A CNP HNRNPF DENND1B NF1 TTBK2 MOV10 NLK KIF3B RIPK2 SIX1 SUB1 TOPBP1 SLC38A1 ZNF507 PDSS2 ADAT1 TEP1 IL18RAP ICOSLG RNF122 PSMB9 ZGPAT SHISA5 ECPAS DOCK7 GPN3 MX2 SEMA7A RANBP2 ATF3 PTPDC1 IL7 CDC42SE2 TAP1 AFAP1L2 NCBP1 GTPBP1 DENND2D INTS5 IPO7 GMCL1 TULP3 DHX9 RNF150 ATR SLC16A6 IRF3 GPKOW SLC30A7 ATP1B1 BCL3 NUDT7 LGMN ITCH APPBP2 FKBP5 DNPEP RNF114 BCL2A1 NMUR2 VPS9D1 STT3B BPTF AKAP1 BTAF1 DCDC2 CDC5L MAK16 BLM NQO2 MARVELD2 INTS4 ZFC3H1 KIF18A SLC25A28 CA4 TPR INO80D WASL ASAP1 TBK1 IGFBP3 TIA1 VEZF1 DYNC1H1 TNFSF13B DOCK9 NUDT21 ANXA10 CTSS TRAK2 USP53 AKAP7 CISH FKBP15 NHS YES1 ERAP1 BPNT2 ITGB8 NT5E TMEM51 LPIN2 B3GALNT1 CLDN1 FHDC1 GABARAPL1 RIPK1 RNF135 SCARB2 CDK8 CHSY1 HSPA8 MBOAT1 ABCA5 UBA2 RASSF6 CCDC71L ABCE1 MTHFD2 PCGF6 SLC71A2 LARP6 TTC17 ATP11B CRK LTBR SENP5 TRIB2 SLC46A3 MOB1A HGF MOB3B NMI CDC50A AIFM2 SLC22A5 SNX4 DUSP5 OSMR MYC GLIPR1 WDR24 FNDC3B TMEM140 SLC1A3 DENND6A SOCS2 PDE5A SRSF10 CMTM6 PDS5A MBD2 TRIM36 VPS50 OTUB2 ARHGEF5 CCNT2 NLRX1 CCDC6 AIMP1 LRPPRC TIGAR PJA2 DIAPH2 RGS16 ANKS4B GAB1 KCTD3 EHHADH HEATR5B BCLAF1 ZC3H7B SCN9A EGFR USP9X RBCK1 NAPEPLD MAP2K6 GSK3B CEMIP DPY19L3 CASP7 ANO6 CNN3 YWHAG DNASE1L1 MASP1 CBLN3 PTPN12 CYLD TRIM21 IFIT3 ABCA3 C2 GTF2B TAOK1 NUFIP2 CDK17 PLCXD2 SLC20A1 DCBLD2 GBP4 PSMA2 PEX2 GPR39 TARS1 POGZ SOWAHA PSME1 ZNF518A ABL1 RASIP1 COL24A1 MCM10 FOXJ3 DHX58 RHOBTB3 YARS2 MTFR1 CEP170 DRAM2 APC ATP6AP2 KIF11 BICC1 C2CD5 EMP1 KLHL9 PML LAP3 ATP10A TRIM56 PTGDR2 DUSP10 FGFR1OP2 IL15RA UGCG TIMELESS XRN2 ELAVL2 TAF2 RAP2A PLIN2 ETS2 ETNK1 SVIL TNFSF9 SLCO5A1 CYP4V2 LY75 TRIM38 CMTR2 C1RL SLC16A1 RAB4B ACTR3 SENP2 SLC66A2 FGD3 ATP2A2 GOLGB1 TMPO SCO1 TAF1A CYP24A1 OTUD4 IKBKB PFKFB3 UBE4A CRLF3 MCIDAS UNC93B1 ZNF543 PARP10 MAPK1IP1L SRD5A3 DDX21 ATP6V0A2 IFI16 UHRF2 GLRX IFNAR1 KRT18 NUDCD1 TAPBP CCDC25 SAMHD1 ABO MET P2RY14 ARFRP1 PUM1 BDP1 MC1R
Column: supp_gr.276241.121_Supplemental_Table_S6.xlsx-IFNG-inducible_enhancers-genes-Gene
Caption: Supplemental Material

Genes (413): SPPL2A ERICH5 TJP2 BCAT1 PDE5A EARS2 SGMS2 FFAR4 DCUN1D3 TRIB1 NHS MANEA ATAD2 TBX21 IL17RC SLC39A6 CSNK1G1 SCP2 LRRC8C FKBP5 PRKCI DCBLD2 KHNYN SLC25A28 SPAG9 SLK SKIC3 HS3ST1 FAS GBP4 BTAF1 RESF1 NHSL1 EVI5 CARHSP1 CNP FAM114A1 ZNF710 UBXN7 LRCH1 TFAP2A DTNB PPP1R15B PVR CEP162 DOCK7 ANKFY1 CFLAR EPSTI1 DGKH UMPS POLR2K MT2A MAP2 UBE2W CD2AP ASXL2 GJA1 RRM2B SLC22A5 ZFAND5 FGFR1OP2 TMEM106A ZNF333 SENP2 STK40 SLFN11 GRAMD2B NRP2 ZDHHC23 CDC42SE2 SENP5 GPR108 TRIM24 KDM3A TRAK2 PPARD SLC71A1 RAB8B GABARAPL1 ANKIB1 GPRC5A PPP1R13B POLI DRAM2 LRRK1 ZNF879 HSD17B12 SAMD9 PDS5A USP24 PDK4 PHC3 BPNT2 XRN2 USP53 IREB2 DUSP16 NUDT21 RASSF6 ANKS4B AKAP7 KPNB1 TRIM38 PSME2 C3 POGZ HIVEP3 POLH CASP4 APOL3 N4BP1 APBB2 LDLR RNF31 MBD2 STK3 MIER1 VPS9D1 GBP5 EPS8 INAVA TRIP10 PRKD3 VPS13C UBXN2B MTPN MVP MAP7D1 SLC25A19 FLT3LG SERPINB6 TMTC2 SEC14L1 DCSTAMP GPN3 RSL1D1 EREG R3HCC1L CBLN3 SACK1B TMEM41B ANXA1 ZC3HAV1 FOXJ2 ASCC3 SCN9A YARS2 RLF SDAD1 MYC PRRC2C IL10RB WLS TLR4 CDADC1 DOCK8 SH3PXD2A INO80D CEP55 EXO1 METTL21A TNKS2 ATP11B CIITA EBF3 SOCS2 SF3B1 PARP12 ROCK2 IDE UGDH TSC22D1 NQO2 RAD1 TMF1 RBBP5 ACP2 SHCBP1 PRKAA2 CLDN1 SOD2 ANKRD44 EIF2AK2 RB1 CANX ETV6 SAV1 GLRX TEAD1 ELK4 SOCS3 TTC17 FAM110C NXN ATP1B1 IRF3 SCARB2 ZFR CCDC25 A2ML1 RHBDF2 CMPK2 PIK3CA ATL2 MAL2 CRK CD274 MAP4K5 TNFRSF21 PCGF5 BCL3 SALL1 FOXJ3 WDR47 PPFIBP1 ABCC3 PTPRK SECISBP2L IRF1 IL2RB MED1 BRCA1 FAM241A TBC1D9 ASAP1 ZMYM1 ING2 KMT5A QTRT2 FKTN WAC SUB1 GLIS3 PARVA RIPK1 MYEF2 CALCOCO2 DHX58 DAB2IP LYRM1 IRF8 ATP6V0A2 TNFAIP3 DR1 NUFIP1 RAPH1 MGAT2 SLC30A7 USP31 SEC24B HOOK3 STRADB AHCYL1 WTAP TTC4 RASIP1 PCYT1A TNIK FNBP4 HERC6 DCDC2 KLHDC7A PTPRJ RNF217 ZDHHC2 PEG10 IL4R ATP13A3 GNB4 MET CPD GCLM SORBS2 DEPDC1 DOP1A UFL1 PKN2 MAN1A1 FNDC3B BMPR2 STK38L CDC50A IFIT2 BLZF1 GPSM2 LAMA4 TNFSF9 UBE2L6 TRIB2 MX1 DOCK4 DYNC2I1 FHDC1 STXBP3 KIF11 HERC5 SNX4 IRF7 KIF27 TTC23 TMEM140 PPRC1 DENND2D CDC5L CDYL2 SCFD2 TNFRSF11B LRCH3 MFSD12 CDK12 CDKN2AIP ZNF543 CASP8 ECT2 TICRR RFFL PGS1 NUCB1 FMR1 MGAT3 TNFSF10 CYP4V2 RUNX2 BCLAF1 CEBPD NUP160 CERS6 CHSY1 SGMS1 SMAP2 TBCC RICTOR SIAH1 SEPSECS NCEH1 AK3 GTF2B XIAP SOCS1 GINS2 UBA6 AKAP11 RIMS3 ZNF397 MAPRE3 AZIN1 VIPR2 AIMP1 IFIT5 CDC40 GNG12 SMIM19 FAM91A1 CYRIB EMP1 BLOC1S5 TARS1 TMEM242 PHIP HIVEP2 BPTF LPIN2 SLC20A2 RFX5 TBKBP1 MAMSTR ATP6V1C1 LRP8 SBF2 SRPK1 SMG6 NFIX F11 IFNAR1 MAVS VPS50 WSB2 TRAF3IP2 CYLD ARHGAP17 PALM2AKAP2 CSF1 FNIP1 SLC37A1 NECTIN2 MRS2 ARAP2 STAT3 LGALS3BP MED23 SLC12A2 SLC4A4 SGK1 MYH10 PLEKHA4 PAOX IFI35 RHOBTB3 MAFF YRDC ZBED1 ICOSLG EIF5 WDR44 MX2 RHPN2 SBDS STARD3 HEATR5B IPO7 NUDT4 IFIT3
Column: supp_gr.276241.121_Supplemental_Table_S6.xlsx-Random_genomic_enhancers-genes-Gene
Caption: Supplemental Material

Paper: PMC9435751
